Source: Rummagene, which extracts columns of genes from supplementary tables. Genes are given as human symbols even where the study used another organism, and not in the table's order.

Genes (1375): AARS2 ABCA2 ABCA9 ABCC5 ABL1 ABL2 ABLIM2 ABRAXAS1 ABT1 ACACA ACAD10 ACTA2 ACTR1A ACVR1B ADA2 ADAMTS17 ADAMTS2 ADAMTS8 ADAMTSL1 ADAMTSL2 ADAMTSL3 ADAT3 ADCYAP1R1 ADGRA1 ADGRD1 ADGRD2 ADGRL1 ADRA1B AGAP3 AGBL5 AGO2 AGPAT3 AGRN AHCY AHCYL2 AHI1 AHNAK2 AIG1 AIMP2 AJAP1 AKAP6 AKT1 AKT2 AKT3 ALDH3A2 ALK ALX4 AMDHD2 AMMECR1 ANGPT4 ANGPTL5 ANO1 ANO2 APC AQP2 AQP5 AQP7 AR ARAF ARFGEF2 ARFRP1 ARHGAP23 ARHGAP33 ARHGAP39 ARHGAP4 ARHGAP45 ARHGDIG ARHGEF1 ARHGEF10 ARID1A ARID1B ARID2 ARMC5 ARMC9 ARMH1 ARRB1 ARVCF ASAH1 ASIC2 ASPG ASXL1 ASXL2 ATCAY ATF4 ATG2B ATG4B ATM ATP10A ATP11A ATP2A3 ATP2B2 ATP2B3 ATP4B ATP5F1E ATP6V0C ATP7B ATP8A2 ATR ATRX ATXN1L ATXN2L AURKA AURKB AURKC AXIN1 AXIN2 BAIAP2 BAIAP2L1 BAIAP2L2 BANP BAP1 BCAR3 BCAS4 BCL2 BCL2L1 BCL2L14 BCL6 BCOR BCORL1 BCR BET1L BHLHE22 BHLHE23 BIRC3 BLM BMP6 BNC2 BNIP5 BNIPL BORCS8-MEF2B BRAF BRCA1 BRCA2 BRIP1 BRSK2 BSN BTBD19 BTBD2 BTBD8 BTK BTNL9 BYSL C11orf65 C12orf43 C16orf86 C19orf33 C1QTNF12 C1orf159 C20orf203 C22orf15 C2CD2 C4orf46 C4orf50 C9orf72 CA5B CACNA1C CACNA1D CACNA1E CACNA1H CACNA1I CACNA2D2 CACNG4 CADM1 CALM1 CALM3 CALR CAMK2B CAMTA1 CANX CAPZB CARD11 CARD14 CARS2 CASR CAVIN2 CBARP CBL CBLB CBLC CBS CBY3 CCDC106 CCDC177 CCDC60 CCDC78 CCDC88B CCDC91 CCND1 CCND3 CCNE1 CCNL1 CCSER1 CD151 CD209 CD274 CD34 CD79A CD79B CDC34 CDC42BPB CDC73 CDH1 CDH13 CDH16 CDH4 CDHR3 CDK12 CDK4 CDK5RAP1 CDK6 CDKAL1 CDKN1C CDKN2A CEACAM20 CEBPA CENPA CEP126 CEP72 CFAP20DC CFAP251 CFAP46 CFAP74 CFAP77 CHCHD10 CHD6 CHEK1 CHEK2 CHID1 CHPF2 CHRDL2 CHRNA4 CIAO3 CIC CIMAP1A CLCN4 CLCNKB CLDN11 CLIP3 CLMB CLPTM1 CLTC CLTCL1 CLYBL CMTM2 CMTM5 CNGB1 CNKSR1 CNN3 CNR2 CNTNAP2 CNTNAP3 CNTNAP3B COL16A1 COL18A1 COL1A1 COL20A1 COL22A1 COL23A1 COL25A1 COL26A1 COL4A1 COL9A3 COQ8A CPNE8 CPPED1 CPQ CPZ CRAMP1 CREB5 CREBBP CRLF2 CRLF3 CRMP1 CRTC1 CRYBG3 CSDE1 CSF1R CSF3R CSMD2 CSMD3 CSTF1 CTCF CTIF CTNNA1 CTNNA3 CTNNB1 CTRB1 CTSZ CTTNBP2 CUL4A CUX1 CUX2 CYBA CYLD CYP2D6 CYP2D7 DAOA DAXX DCDC2 DDC DDR2 DDX23 DEAF1 DEF8 DEGS2 DENND2A DENND5B DGKG DGKH DHFR DHRS3 DHX34 DICER1 DIP2C DLEC1 DLG1 DLG3 DLGAP2 DLGAP4 DMD DNAAF3 DNAH1 DNAH17 DNAH6 DNAJA3 DNAJB2 DNAJB6 DNAJC22 DNAJC25 DNAJC25-GNG10 DNAJC6 DNAL4 DNM2 DNMT3A DOCK2 DOP1B DOT1L DPP6 DRC5 DSCAML1 DST DTL DTNB DTYMK DUSP1 DUSP10 DUSP22 DXO EBF2 EED EEF1D EEFSEC EEPD1 EFCAB6 EFHC1 EGFR EGLN1 EGLN3 EIF2AK4 EIF2B5 EIF4G1 EIF5 ELF1 ELN EMC3 EMILIN1 EML1 EMP2 ENKD1 ENPP6 ENSA ENTPD6 EP300 EPAS1 EPDR1 EPHA3 EPHA5 EPHA8 EPHB1 EPHB2 EPHX1 EPM2AIP1 EPN1 EPOR EPRS1 EPS8L2 ERBB2 ERBB3 ERBB4 ERC1 ERF ERG ERGIC1 ERVH48-1 ESR1 ESYT2 ETFDH ETFRF1 ETV6 EVC EVI2A EVL EVPL EVX1 EXO1 EYS EZH2 FAM107A FAM110A FAM110D FAM117B FAM186A FAM20A FAM20C FAM219A FAM222B FAM241B FAM53A FANCA FANCC FANCD2 FANCD2OS FANCE FANCF FARP1 FAS FBLN2 FBRSL1 FBXO11 FBXO2 FBXW7 FCGBP FCGR2B FCHSD2 FERMT3 FGD1 FGF1 FGF12 FGF4 FGF6 FGFR1 FGFR2 FGFR3 FGFR4 FH FHIT FILIP1 FIP1L1 FKBP5 FLCN FLT3 FLT4 FNDC1 FOSL2 FOXA2 FOXC1 FRS2 FUBP1 FUT7 FZR1 GAA GALNT12 GALNT17 GALNT2 GALNT9 GAMT GAREM1 GAS2 GATA1 GATA2 GATA3 GATA5 GATD1 GCK GCNA GDPD5 GEN1 GFER GGT7 GGTA1 GIGYF2 GINS1 GJA3 GK5 GLG1 GLI2 GLIS2 GLP1R GLRX GMPPA GNA11 GNA14 GNA15 GNAI2 GNAQ GNAS GOLGA3 GOPC GOSR1 GPC1 GPC5 GPR141 GPR158 GPR78 GPT2 GREM1 GREM2 GRHL1 GRID2IP GRIN2A GRM8 GRTP1 GSDME GSTP1 H1-5 H2AC13 H2AC14 H2AC4 H2AC7 H2BC12L H2BC13 H2BC14 H3-3A H3-4 H3C10 H3C11 H3C2 H3C4 H4C13 H4C2 HAGHL HAP1 HAS1 HAUS7 HCN2 HCN3 HDAC4 HECW1 HECW2 HELLS HELT HELZ2 HFE HGF HILPDA HIVEP3 HMG20B HMGXB3 HNF1A HNF1B HOXB13 HOXC6 HOXC8 HOXD13 HPCAL1 HPDL HPS1 HRH3 HS1BP3 HS6ST2 HSD3B7 HSF2BP HSH2D HSP90AA1 HSP90B1 HSPA4L HSPH1 HTR6 HYAL1 ID3 IDH1 IDH2 IFI27L2 IFI30 IFT43 IGF1R IGFLR1 IKZF3 IL25 IL7R ING5 INHBA INPP5A INPP5K INPPL1 INSR INSYN2B INTS3 INTS4 IP6K3 IPPK IQSEC1 IRF4 IRGM IRS1 ISM1 IST1 ITGA7 ITGB4 JAK1 JAK2 JAK3 JUP KAT6A KCNAB1 KCNH2 KCNH5 KCNK1 KCNK12 KCNQ1 KCNQ2 KCNQ3 KCNQ4 KCP KCTD20 KCTD5 KDM4C KDM5C KDM6A KDM6B KDR KEAP1 KHDC4 KHK KIAA0825 KIAA1671 KIF1A KIF26B KIT KLC1 KLHL1 KLLN KMT2A KMT2B KMT2C KMT2D KPNA7 KRAS KRT72 KRT73 KRTAP10-12 KRTCAP2 KYNU L3MBTL1 LAMA1 LAMA2 LAMA5 LANCL2 LARS2 LCORL LDLRAD3 LETM1 LGALS9 LGALS9B LGALS9C LILRA1 LILRB1 LIMD2 LIME1 LNX2 LONP2 LPCAT1 LRCH1 LRP1B LRP4 LRP5 LRP6 LRRFIP2 LRSAM1 LSAMP LSM4 LST1 LTBP4 LTN1 LTO1 LYRM4 LYST MAD1L1 MAEA MAN2B2 MANBAL MAP1S MAP2K1 MAP2K2 MAP2K4 MAP3K1 MAP3K14 MAP4K2 MAPK1 MAPK8IP3 MARF1 MARVELD2 MATK MB MB21D2 MCL1 MCM4 MCPH1 MCRIP1 MDM2 MDM4 MECOM MED12 MED13L MEF2B MEF2D MELK MEN1 MET METTL23 MFSD11 MICAL3 MIEF1 MIEN1 MIMS2 MIPEP MITF MLH1 MMP11 MMP25 MMP9 MN1 MNT MOB2 MORF4L1 MPPED1 MPRIP MRE11 MROH7 MROH8 MRPL23 MRPS15 MRPS18C MSH2 MSH5 MSH6 MT-ATP6 MT-ATP8 MT-CO1 MT-CO2 MT-CO3 MT-CYB MT-ND1 MT-ND2 MT-ND3 MT-ND4 MT-ND4L MT-ND5 MT-ND6 MTCL2 MTMR10 MTOR MTPN MTUS2 MUC12 MUC3A MUC5B MUTYH MVD MVP MXRA7 MYBL2 MYCL MYH6 MYO15A MYO15B MYO1F MYO9B MYOM2 MYRFL MYRIP MYT1L N4BP2L1 NAA10 NAA30 NAA60 NADK NALF1 NARF NAV2 NCF2 NCOR2 NCR3 NDE1 NDUFA10 NDUFAF2 NDUFS7 NECAB2 NECAP2 NECTIN1 NEK6 NELL1 NF1 NF2 NFATC2 NFE2L2 NFIB NFIC NFKBIA NHERF2 NHLRC4 NID1 NINL NIPBL NKAIN3 NKD1 NKX2-1 NKX2-4 NKX2-5 NLGN1 NOD1 NOL4L NOL7 NOM1 NOTCH1 NOTCH2 NOTCH3 NOTCH4 NPM1 NR4A3 NRAS NRCAM NRG1 NRXN2 NSD1 NSD2 NSG2 NTF3 NTM NTNG2 NTRK1 NTRK2 NTRK3 NTSR1 NUDT3 NUP210 NWD1 NXN NXPH2 OGT OLFML2B OPCML OPRD1 OPRPN OR2A14 OR5AU1 OSMR OST4 P2RX2 PA2G4 PABPN1L PACC1 PACSIN1 PAGE2B PAGR1 PAK3 PALB2 PALLD PALM2AKAP2 PANK2 PANK4 PARD6A PARP12 PARVB PAX5 PBRM1 PBX4 PBXIP1 PCDH11X PCDH8 PCNT PDE4C PDE9A PDGFRA PDGFRB PDIA2 PDK1 PDPK1 PDX1 PDZD2 PEPD PERM1 PHACTR3 PHF6 PHF7 PHKG2 PHOX2A PI4KA PIGQ PIK3AP1 PIK3C2B PIK3CA PIK3R1 PIK3R2 PIM1 PIP4K2A PIP5K1C PIPOX PITPNA PITPNM2 PKD1 PKD2 PKLR PKN1 PKP1 PKP3 PLAC8 PLBD2 PLCG1 PLCH2 PLEKHA7 PLEKHB2 PLEKHG3 PLEKHH1 PLEKHJ1 PLEKHM3 PLEKHN1 PLSCR4 PLXNA1 PMS1 PMS2 PMVK PNPLA3 PNRC1 POLA2 POLD1 POLE POLR2E POLR2F POLR2L POLR3K POPDC1 PPIL4 PPM1D PPP1R10 PPP1R12C PPP1R27 PPP2R2C PPP2R3B PRAC2 PRB2 PRDM1 PRDM16 PRELID3B PREX1 PRKAG1 PRKAR1A PRKAR1B PRKCB PRKCD PRKDC PRKN PROX1 PRR5L PRRT2 PRSS1 PRSS21 PRSS3 PRSS36 PRUNE1 PSMB1 PSME4 PSTPIP1 PTCH1 PTEN PTGER1 PTGES2 PTK6 PTPN11 PTPN3 PTPRA PTPRF PTPRJ PTPRK PTPRN PTPRN2 PTPRS PTPRU PTRH2 PURB PWP1 PXMP2 R3HDM1 RAB11FIP5 RAB3A RAB8A RABGGTA RABL6 RAC1 RAD17 RAD21 RAD23A RAD50 RAD51 RAF1 RANGAP1 RARB RASA3 RASGEF1A RASSF4 RAVER2 RB1 RBFOX3 RBM19 RBM38 REEP1 REEP5 REEP6 RET RGS5 RHBDD2 RHBDF1 RHD RHEB RHOA RHOBTB2 RHOBTB3 RHPN2 RIBC1 RIBC2 RIN3 RIT1 RND1 RNF111 RNF150 RNF152 RNF43 RNFT2 ROR2 ROS1 RPN2 RPS10-NUDT3 RPS6KA2 RPS6KA4 RPTOR RRAD RSF1 RSPO4 RSRP1 RTEL1 RTL9 RTN4R RUNX1 SAPCD1 SARDH SBF1 SCAMP4 SCAP SCAPER SCN8A SCRIB SDC2 SDHB SDK1 SDK2 SDS SEL1L2 SETBP1 SETD1A SETD2 SETD7 SEZ6 SF3B1 SGSH SGSM1 SGSM2 SH2B2 SH2D2A SH2D4B SH3BP4 SHANK2 SHMT1 SIRT5 SIX1 SKI SLC10A3 SLC12A1 SLC12A5 SLC13A2 SLC16A7 SLC16A8 SLC17A2 SLC17A8 SLC22A12 SLC22A14 SLC22A23 SLC22A3 SLC24A3 SLC25A21 SLC25A30 SLC25A37 SLC25A43 SLC27A3 SLC29A4 SLC2A4RG SLC30A6 SLC35E4 SLC35F5 SLC37A3 SLC41A3 SLC4A10 SLC67A1 SLC7A14 SLC7A7 SLC8A2 SLC9A1 SLCO4A1 SLIT3 SLX4IP SMAD2 SMAD4 SMARCA4 SMARCB1 SMARCD3 SMC1A SMC1B SMC2 SMC3 SMC6 SMCR8 SMG7 SMIM13 SMO SNAI1 SNRNP25 SNRNP40 SNRNP70 SNTA1 SOCS5 SORCS2 SOWAHC SOX1 SOX10 SOX17 SOX2 SOX8 SP1 SPATA13 SPDYA SPECC1 SPEG SPINT4 SPMIP6 SPNS2 SPOP SPRING1 SPTA1 SPTAN1 SPTB SRC SRCIN1 SRP14 SRSF2 ST3GAL6 STAG2 STAT3 STEAP1B STIMATE STIMATE-MUSTN1 STK11 STK26 STK32B STK32C STK38 STON2 STRADA STT3A STX1A STYXL1 SUFU SULF2 SUN2 SUN5 SUZ12 SYN1 SYNDIG1 SYNGR3 SYT5 TACC2 TACC3 TAF6L TAL1 TALDO1 TAMM41 TAPBP TASP1 TBC1D22B TBC1D5 TBL3 TBP TCF20 TCF3 TCFL5 TCP11 TEAD3 TENT5C TERT TESK2 TET2 TFCP2L1 TGFBR2 THAP8 TIE1 TIGD5 TIMM8A TLE5 TMCO4 TMED1 TMEM108 TMEM120A TMEM129 TMEM132C TMEM151B TMEM178B TMEM179 TMEM181 TMEM217 TMEM223 TMEM250 TMEM266 TMEM270 TMEM45B TMEM52B TMEM63C TMEM80 TMPRSS4 TMPRSS9 TMTC4 TNFAIP3 TNFRSF13B TNFRSF14 TNFRSF6B TNRC18 TNS3 TOE1 TOLLIP TOP1 TP53 TP53TG3C TP73 TPCN2 TPK1 TPM2 TPSG1 TPTE TRAF1 TRAF3 TRAF4 TRAM2 TRAPPC2L TREX2 TRIM11 TRIM17 TRIM46 TSC1 TSC2 TSGA10 TSGA10IP TSHR TSHZ2 TSKU TSNARE1 TSPAN11 TSPAN31 TSPAN4 TSPEAR TTC39B TTC7B TTLL1 TTLL10 TTPA TUBA1B TUBA4A TUBA4B TUBB1 TXNDC8 U2AF1 U2AF1L4 U2AF2 UBAP2 UBE3B UBL4A UBXN2B UBXN6 ULK1 UNC5CL UPB1 UPK3B UQCC5 USE1 USH2A USP20 UTP20 UTP23 VASH1 VAT1L VCAN VHL VIPR2 VPS50 VSIG8 VSX2 VWA7 VWDE WASF3 WDFY4 WDR18 WDR26 WDR70 WDR90 WFDC11 WHR1 WNT2 WNT9B WSCD1 WSCD2 WT1 WWC1 WWOX WWP2 WWTR1 XKR5 XPO1 XPO6 XPR1 XRCC2 XRCC3 XRN1 YBX2 ZBTB22 ZBTB32 ZBTB40 ZBTB46 ZBTB7C ZCCHC2 ZDHHC14 ZDHHC22 ZFAT ZFHX3 ZFHX4 ZFYVE21 ZGPAT ZMYM2 ZNF180 ZNF217 ZNF235 ZNF276 ZNF316 ZNF354B ZNF41 ZNF469 ZNF496 ZNF536 ZNF546 ZNF557 ZNF598 ZNF682 ZNF701 ZNF706 ZNF710 ZNF721 ZNF77 ZNF783 ZNF804B ZNF821 ZNF831 ZNF853 ZNF862 ZNF875 ZNF91 ZNHIT6 ZPBP2 ZRSR2 ZSCAN21 ZSCAN22
Column: 41598_2025_96204_MOESM1_ESM.xlsx-LC1_T1_Tissue-ANN_GENE

Genes (359): ABCC5 ABI3BP ABL1 ABRAXAS1 ACSF2 ACTA2 ACVR1B ADA2 AIMP2 AKT1 AKT2 AKT3 ALK APC AR ARAF ARID1A ARID1B ARID2 ASAH1 ASXL1 ATG4B ATM ATP7B ATR ATRX AURKA AURKB AURKC BAP1 BCL2 BCL6 BCOR BCORL1 BCR BIRC3 BLM BNIPL BORCS8-MEF2B BRAF BRCA1 BRCA2 BRIP1 BRSK2 BTK BYSL C11orf65 C12orf43 C16orf86 CA5B CALR CARD11 CBARP CBL CBLB CCND1 CCND3 CCNE1 CD274 CDC73 CDH1 CDK4 CDK6 CDKN2A CEBPA CHAD CHEK1 CHEK2 CIC CREBBP CRLF2 CSF1R CSF3R CTCF CTNNA1 CTNNB1 CUX1 CYLD DAXX DDR2 DICER1 DNAH1 DNAH6 DNAJB2 DNAJC6 DNM2 DNMT3A DOT1L DRC12 DTYMK EED EGFR EGLN1 EMC3 ENKD1 EP300 EPAS1 EPHA5 EPM2AIP1 EPN1 ERBB2 ERBB3 ERBB4 ERG ESR1 ETFRF1 ETV6 EVI2A EXO1 EZH2 FAM20A FANCA FANCC FANCD2 FANCD2OS FANCE FANCF FAS FBXO11 FBXW7 FGF4 FGF6 FGFR1 FGFR2 FGFR3 FGFR4 FH FLCN FLT3 FLT4 FRS2 FUBP1 GALNT12 GATA2 GATA3 GEN1 GNA11 GNAQ GNAS GREM1 GRIN2A H1-5 H2AC4 H2AC7 H3-3A H3-4 H3C11 H3C2 H3C4 H4C13 H4C2 HGF HMGXB3 HNF1A HPDL HSP90AA1 HSPA4L ID3 IDH1 IDH2 IFI30 IGF1R IGFLR1 IGL IKZF3 IL5 IL7R INHBA IRF4 JAK1 JAK2 JAK3 KAT6A KDM5C KDM6A KDR KEAP1 KHDC4 KIT KLC1 KLLN KMT2A KMT2B KMT2C KMT2D KRAS LGALS9 LGALS9B LGALS9C LIMD2 LRP1B LTBP4 MAP2K1 MAP2K2 MAP3K1 MAP3K14 MAP4K2 MCL1 MCRIP1 MDM2 MDM4 MED12 MEF2B MEN1 MET METTL23 MFSD11 MIEN1 MLH1 MRE11 MRPS15 MRPS18C MSH2 MSH6 MTCL2 MTOR MUTYH MXRA7 MYCL NEXN NF1 NF2 NFE2L2 NFKBIA NKX2-1 NKX2-2 NKX2-4 NOTCH1 NOTCH2 NOTCH3 NPM1 NSD1 NSD2 NTRK1 NTRK2 NTRK3 OSMR PA2G4 PALB2 PARD6A PAX5 PBRM1 PDE9A PDGFRA PDGFRB PHF7 PHKG2 PIK3CA PIK3R1 PIK3R2 PIM1 PKD1 PLCG1 PMS1 PMS2 POLD1 POLE PPP1R27 PRDM1 PRDM16 PRKAG1 PRKAR1A PRKDC PRSS1 PRSS21 PRUNE1 PTCH1 PTEN PTPN11 PTPN9 PTPRN2 PXMP2 RAC1 RAD21 RAD23A RAD50 RAD51 RAF1 RASGEF1A RB1 REEP5 REEP6 RET RHEB RHOA RIBC1 RIT1 RNF43 ROS1 RUNX1 SDHB SETBP1 SETD2 SF3B1 SH2B2 SH2D2A SLC13A2 SMAD4 SMARCA4 SMARCB1 SMC1A SMC3 SMO SOCS1 SOCS5 SOX8 SPOP SPRTN SRC SRP19 SRSF2 STAG2 STAT3 STK11 STRADA SUFU SUZ12 SYN1 TAL1 TAPBP TCF3 TENT5C TERT TET2 TGFBR2 TIMM8A TMED1 TMEM108 TNFAIP3 TNFRSF14 TP53 TRAF3 TRB TSC1 TSC2 TSGA10 TSHR TSNARE1 TSPAN31 TUBA4B U2AF1 U2AF1L4 U2AF2 UBXN2B VHL WT1 XPO1 XRCC3 XRN1 ZBTB22 ZBTB32 ZFYVE21 ZHX3 ZNF217 ZNF276 ZNF496 ZNF598 ZPBP2 ZRSR2
Column: 41598_2025_96204_MOESM1_ESM.xlsx-LC1_T1_Organoid-ANN_GENE

Genes (1358): AACS AARS2 ABCA2 ABCC5 ABCD3 ABI3BP ABL1 ABL2 ABLIM2 ABR ABRAXAS1 ABT1 ACAP3 ACLY ACTA2 ACTR3C ACVR1B ACVR1C ADA2 ADAM11 ADAM7 ADAMTS1 ADAMTS13 ADAMTS17 ADAMTS7 ADAMTSL2 ADAT3 ADGRA1 ADGRG5 ADGRL1 ADIPOR1 AFF3 AGAP3 AGFG2 AGPAT3 AGRN AIMP2 AK7 AKR1C3 AKT1 AKT2 AKT3 ALAD ALDH3A2 ALK ALPK1 AMMECR1 ANGPTL5 ANKFY1 ANKRD27 ANKRD9 ANO9 AP3S2 APC APLF APP APTX AR ARAF ARFGAP1 ARHGAP39 ARHGAP45 ARHGAP6 ARHGDIG ARHGEF1 ARHGEF40 ARID1A ARID1B ARID2 ARID4B ARMC5 ARPIN-AP3S2 ARRB1 ARVCF ASAH1 ASAP2 ASPHD2 ASXL1 ATAD3C ATCAY ATG10 ATG2B ATG4B ATM ATP10A ATP11A ATP2A3 ATP4B ATP6V1B1 ATP7B ATP8B1 ATR ATRX ATXN1L AURKA AURKB AURKC AXIN1 AXIN2 AZGP1 B3GAT2 B4GALNT2 B4GALNT3 B4GALT7 BAIAP2L1 BAIAP3 BAP1 BAZ2B BCAM BCL2 BCL2L14 BCL6 BCOR BCORL1 BCR BECN2 BFSP2 BHLHE22 BHLHE23 BHLHE40 BIRC3 BLM BMP1 BNIPL BORCS8-MEF2B BRAF BRCA1 BRCA2 BRIP1 BRSK2 BTBD2 BTK BYSL C10orf90 C11orf65 C12orf43 C16orf86 C1QTNF2 C20orf203 C22orf15 C2CD2 C4orf46 CA5B CACNA1B CACNA1D CACNA1G CACNA1H CACNB2 CACNG5 CADM1 CALR CAMK1D CAMK2B CAMKMT CAMKV CAMTA1 CAPZA1 CAPZB CARD11 CASZ1 CATSPERG CAV3 CAVIN2 CBARP CBFA2T3 CBL CBLB CBLC CCDC60 CCDC61 CCIN CCND1 CCND3 CCNE1 CCNL1 CD151 CD19 CD209 CD248 CD274 CD3G CD47 CD48 CD79A CD79B CDC34 CDC42BPB CDC42EP4 CDC73 CDH1 CDH13 CDK12 CDK14 CDK4 CDK6 CDKN2A CDKN3 CDX1 CDYL CEACAM20 CEBPA CELF6 CEP126 CEP192 CEP250 CEP41 CEP72 CFAP46 CFAP74 CFAP77 CFL1 CHCHD10 CHD5 CHD6 CHD9 CHEK1 CHEK2 CHGA CHID1 CHLSN CHPF2 CHRDL2 CHRNA4 CHST11 CHST9 CIC CIDEB CLCN4 CLCNKB CLDN10 CLDN11 CLIP3 CLMB CLPTM1 CLVS2 CNKSR1 CNPY4 CNTNAP2 CNTNAP3B COL16A1 COL4A1 COL4A2 COL5A1 COL6A1 COLEC11 COMT COPS3 CPM CRAMP1 CREB5 CREBBP CRLF2 CRLF3 CRTC1 CRX CRYBG3 CSDE1 CSF1R CSF3R CSKMT CSMD2 CSMD3 CSTF1 CTCF CTDP1 CTIF CTNNA1 CTNNB1 CTNNBIP1 CTPS2 CTRB2 CUL9 CUX1 CUX2 CYB5R1 CYB5R2 CYLD CYP2J2 CYP51A1 D2HGDH DAB2IP DAXX DCAF1 DCDC2 DCHS2 DCLK1 DCTN2 DDC DDHD2 DDR2 DDRGK1 DDX23 DEAF1 DECR1 DEGS2 DENND6B DGCR2 DGKH DHX34 DICER1 DLG1 DLG3 DLX6 DMAC2 DMD DMXL1 DNAH1 DNAH6 DNAI1 DNAJA3 DNAJB2 DNAJB6 DNAJC22 DNAJC25 DNAJC25-GNG10 DNAJC6 DNM2 DNMT3A DOCK1 DOCK4 DOT1L DPYSL4 DRC5 DRC7 DTL DTNB DTYMK DUSP1 DUSP12 DYM DYNLT2 EED EEF1D EEFSEC EEIG1 EGFR EGLN1 EIF3M EIF5 ELN EMC3 EMILIN1 EML1 ENKD1 ENPP6 EP300 EPAS1 EPB41L1 EPG5 EPHA3 EPHA5 EPHA7 EPHB1 EPHB4 EPHB6 EPM2AIP1 EPN1 EPS8L2 ERBB2 ERBB3 ERBB4 ERF ERG ERGIC1 ERICH4 ERMAP ERP44 ESR1 ESRRB ESYT1 ETFDH ETFRF1 ETV6 EVA1C EVI2A EVL EVPL EXD3 EXO1 EXOC3L2 EXOC4 EXOC6 EYA1 EZH2 EZR FAM120B FAM13C FAM186A FAM20A FAM20C FAM219A FAM229A FAM76A FANCA FANCC FANCD2 FANCD2OS FANCE FANCF FARP1 FARS2 FAS FBLN2 FBN3 FBRSL1 FBXL18 FBXO11 FBXO5 FBXW11 FBXW7 FGD1 FGF14 FGF22 FGF4 FGF6 FGFR1 FGFR2 FGFR3 FGFR4 FGGY FGR FH FHIP2B FILIP1 FIP1L1 FLCN FLNC FLT3 FLT4 FLYWCH1 FOCAD FOXN3 FRMD4A FRMD4B FRS2 FSIP2 FUBP1 FUT7 FZR1 GAL3ST2 GALNT12 GALNT17 GALNT2 GALNT4 GALNT9 GAS2 GAS2L1 GAS7 GATA1 GATA2 GATA3 GATA5 GBE1 GDPD5 GEN1 GFRA4 GJA3 GK5 GLDC GLIPR2 GLIS2 GLP1R GLUD1 GNA11 GNAQ GNAS GNG5 GOLGA3 GOLPH3 GOPC GOSR1 GPC1 GPR107 GPR146 GRAMD4 GREB1L GREM1 GREM2 GRID1 GRID2 GRIN2A GRK3 GRM6 GRM8 GSTP1 GTSE1 H1-5 H1-7 H2AC4 H2AC7 H3-3A H3-4 H3C11 H3C2 H3C4 H4C13 H4C2 HADHB HAS1 HCN3 HDAC10 HEY1 HFE HGF HILPDA HIP1 HIVEP3 HMG20B HMGXB3 HNF1A HOMER2 HOXB13 HOXC6 HOXC9 HOXD1 HOXD12 HOXD13 HPCA HPCAL1 HPD HPDL HPS4 HS6ST1 HS6ST3 HSD17B12 HSF2BP HSP90AA1 HSP90B1 HSPA12A HSPA4L HSPG2 HSPH1 HTR2C HVCN1 ID3 IDH1 IDH2 IFI27L2 IFI30 IGF1R IGFLR1 IGSF21 IKZF1 IKZF3 IL7R ING5 INHBA INSR INTS11 INTS4 INTS9 IQSEC1 IRF4 IRS1 IRX1 IST1 ISY1-RAB43 ITCH ITGA4 ITGB4 ITPK1 IZUMO2 JAG2 JAK1 JAK2 JAK3 JAKMIP3 JCAD JUP KALRN KAT6A KCNAB1 KCNAB2 KCNC4 KCNIP1 KCNIP4 KCNJ5 KCNK12 KCNK18 KCNK3 KCNK6 KCNMB1 KCNQ1 KCNQ4 KCNQ5 KDM1B KDM4A KDM5C KDM6A KDR KEAP1 KHDC4 KHK KIAA1671 KIF1A KIF26A KIF26B KIT KLC1 KLLN KMT2A KMT2B KMT2C KMT2D KRAS L3MBTL2 LAG3 LAMC1 LARS2 LASP1 LASP1NB LCN9 LDLRAD3 LETM1 LGALS9 LGALS9C LGALSL LHPP LIMD2 LIPC LLGL2 LMF1 LMNTD1 LMTK1 LONP1 LPCAT1 LRBA LRCH4 LRFN4 LRP1B LRP6 LRRC23 LRRC8E LRRD1 LRRFIP2 LRSAM1 LSM4 LTB4R LTB4R2 LTBP4 LTO1 LYPD2 LYPD5 LYRM4 LYST MACO1 MAD1L1 MAF MANF MAP1S MAP2K1 MAP2K2 MAP2K4 MAP3K1 MAP3K14 MAP3K4 MAP4K2 MAPDA MAPK1 MAPK15 MAPK8IP3 MARF1 MARK4 MARVELD2 MATK MB MB21D2 MBD6 MBLAC1 MBOAT2 MBOAT7 MCCC1 MCL1 MCM4 MCRIP1 MDM2 MDM4 MDN1 MECR MED12 MED25 MEF2B MEF2D MEGF6 MEIS2 MEN1 MET METTL23 MFSD11 MGAT5 MIA3 MIEN1 MIMS2 MIPOL1 MITF MKLN1 MLH1 MMGT1 MMP11 MMP2 MOB2 MORF4L1 MORN1 MPRIP MRE11 MROH2A MROH5 MRPL16 MRPL45 MRPS18C MSH2 MSH6 MT-CO1 MT-CO2 MT-CO3 MT-CYB MT-ND1 MT-ND2 MT-ND3 MT-ND4 MT-ND4L MT-ND5 MT-ND6 MTCL2 MTHFSD MTOR MTUS2 MUC2 MUC5B MUS81 MUTYH MXRA7 MYBL2 MYC MYCL MYH14 MYO15A MYO15B MYO1F MYO5B MYO9B MYOM2 MYRF MYRIP MYT1L N4BP2L1 N4BP3 NAA30 NAA35 NADSYN1 NALF1 NAPA NAXD NCAPG2 NCF2 NCOR2 NCS1 NDE1 NDUFA3 NDUFAF2 NEBL NECAP2 NECTIN1 NECTIN4 NEK6 NELFA NEUROG2 NF1 NF2 NFATC1 NFE2L2 NFKBIA NHLRC4 NHSL2 NIBAN3 NKAIN1 NKAIN2 NKX2-1 NKX2-2 NKX2-4 NKX2-5 NLN NMNAT3 NOL7 NOP9 NOTCH1 NOTCH2 NOTCH3 NOTO NOTUM NOXO1 NPC1 NPEPPS NPM1 NPR2 NRAS NRG1 NSD1 NSD2 NSG2 NTF3 NTHL1 NTM NTRK1 NTRK2 NTRK3 NUDT1 NUDT18 NUDT3 NUP205 NUP210 NUTM2F NXN NXNL2 OCA2 OPCML OR5AU1 OSMR OTUD7A OVOL2 OXTR P2RY1 P2RY2 PA2G4 PACC1 PACS1 PAK3 PALB2 PALM PALM2AKAP2 PANK4 PANX3 PARD6A PARVB PAX5 PAXIP1 PBRM1 PBXIP1 PC PCBP3 PCDHGA1 PCDHGA10 PCDHGA11 PCDHGA12 PCDHGA2 PCDHGA3 PCDHGA4 PCDHGA5 PCDHGA6 PCDHGA7 PCDHGA8 PCDHGA9 PCDHGB1 PCDHGB2 PCDHGB3 PCDHGB4 PCDHGB6 PCDHGB7 PDE11A PDE4A PDE4C PDE4D PDE4DIP PDE9A PDGFRA PDGFRB PDIA2 PDK1 PDPK1 PDX1 PDXK PDZD2 PEMT PEPD PERM1 PEX14 PFKFB1 PGLS PGLYRP1 PHF21B PHF6 PHF7 PHKG2 PIAS1 PIEZO1 PIGP PIGQ PIK3CA PIK3R1 PIK3R2 PIM1 PITPNM2 PKD1 PKD2 PKLR PKNOX2 PKP1 PKP3 PLAC8 PLBD2 PLCG1 PLCH2 PLEKHA6 PLEKHB2 PLEKHH1 PLEKHJ1 PLEKHN1 PLPP1 PLPP3 PLXNA1 PLXNA4 PLXNB2 PMEPA1 PMS1 PMS2 PMVK PNPLA3 POC1B POC1B-GALNT4 POLA2 POLB POLD1 POLE POLR2E POLR2F POLR2L POLR3F POLR3K POLRMT POP7 PPM1D PPP1R1B PPP1R27 PPP2CB PPP2R2C PPP2R3B PPP6R1 PRAC2 PRB2 PRDM1 PRDM16 PRDM7 PREX1 PRKAG1 PRKAR1A PRKAR1B PRKCA PRKDC PRKN PRPF3 PRR14L PRR5 PRRX1 PRSS1 PRSS21 PRSS3 PRSS36 PRTN3 PRUNE1 PSME4 PTCH1 PTDSS2 PTEN PTMS PTOV1 PTPN11 PTPN23 PTPN9 PTPRD PTPRF PTPRJ PTPRK PTPRN2 PTPRS PTPRU PUF60 PUSL1 PWP1 PXDNL PXMP2 PXYLP1 PYGM RAB11FIP5 RAB3A RAB43 RAB6B RAC1 RAD17 RAD18 RAD21 RAD23A RAD50 RAD51 RADIL RAF1 RALGDS RANGAP1 RAP1GAP RAPGEF5 RASA3 RASGEF1A RAVER2 RB1 RBBP9 RBFOX3 RBM15B RBM19 RBM24 RBM38 RBM47 RBMS1 RECK REEP5 REEP6 RER1 RET REXO4 RFC2 RHBDD2 RHBDF1 RHEB RHOA RHPN2 RIBC1 RIBC2 RIT1 RNASE10 RNF111 RNF150 RNF152 RNF43 ROBO1 ROR2 ROS1 RPL35 RPP25 RPS10-NUDT3 RPS6KA2 RPS6KC1 RPTOR RRP12 RRP1B RSF1 RSPO4 RTN4RL1 RUNX1 RUNX3 RYR2 SAE1 SALL4 SAMD4A SAP25 SCAMP4 SCAMP5 SCAP SCAPER SCN2B SCNN1G SCRIB SDHAF3 SDHB SDK1 SDK2 SDS SEMA6D SEMA7A SETBP1 SETD2 SF1 SF3B1 SGSM1 SH2B2 SH2D2A SH2D4B SH3BP4 SH3KBP1 SH3RF3 SHANK2 SHLD2 SHMT1 SHROOM2 SHROOM3 SIGIRR SIGLEC15 SIRT5 SIX1 SKI SLC10A3 SLC13A2 SLC15A3 SLC16A5 SLC16A7 SLC22A14 SLC22A23 SLC22A3 SLC24A3 SLC24A4 SLC25A21 SLC25A26 SLC25A30 SLC30A6 SLC35E1 SLC35E4 SLC35F4 SLC35F5 SLC37A1 SLC38A12 SLC39A11 SLC44A3 SLC45A4 SLC47A2 SLC4A10 SLC6A11 SLC7A14 SLC7A6 SLC7A7 SLCO4A1 SLIT3 SLX4 SMAD2 SMAD4 SMARCA4 SMARCB1 SMARCD3 SMC1A SMC1B SMC3 SMC6 SMCR8 SMG7 SMIM35 SMO SMPD3 SMPDL3B SMYD3 SMYD5 SNAP91 SND1 SNRNP25 SNRNP70 SNTA1 SNX1 SNX32 SNX6 SNX8 SOCS5 SORCS1 SORCS2 SOWAHC SOX1 SOX10 SOX17 SOX2 SOX8 SP1 SPACA6 SPATA1 SPATA13 SPIB SPMIP6 SPOP SPRED2 SPRN SPTAN1 SRC SRSF2 SSTR5 STAG2 STARD3 STAT3 STEAP1B STIMATE STIMATE-MUSTN1 STK11 STRADA STT3A STX8 SUFU SUZ12 SYN1 SYT10 SYT7 SYTL3 TAB2 TACC2 TACC3 TAL1 TAPBP TARS2 TAS1R2 TBC1D22A TBL3 TCF3 TCF4 TCP11 TCTN3 TEAD3 TECPR2 TENT4A TENT5C TERT TESK2 TET2 TFAP2C TFCP2L1 TFDP2 TFEB TFPT TGFBR2 TGFBR3 TGM6 THAP8 THSD4 TIGD5 TIMM8A TLN2 TMC4 TMED1 TMED3 TMEM108 TMEM121 TMEM129 TMEM132A TMEM151B TMEM164 TMEM178B TMEM181 TMEM250 TMEM253 TMEM80 TMEM86B TMPRSS4 TMTC4 TNFAIP3 TNFRSF13C TNFRSF14 TNKS TNRC18 TOE1 TOP1 TP53 TP53TG3C TP73 TPCN2 TPM2 TPPP TPRX2 TPST1 TPTE TRAF2 TRAF3 TRAIP TRAPPC12 TRHDE TRPC6 TSC1 TSC2 TSHR TSKU TSNARE1 TSPAN11 TSPAN31 TSPAN4 TSPAN9 TSSK3 TTC23 TTC7B TTLL10 TUBA4A TUBA4B TUBGCP6 TVP23B TWIST2 TXN2 TXNDC8 TXNRD2 U2AF1 U2AF1L4 U2AF2 UBE2J2 UBE3B UBE4A UBL4A UBXN2B UBXN6 UCN3 UMODL1 UNC79 UPK3B UQCC5 USE1 USP43 USP9X UTP23 VCAN VCPIP1 VHL VIL1 VIPR2 VPS50 VSIG8 VSTM4 VWA8 WDR18 WDR38 WDR4 WDR90 WNT2 WNT5A WNT9A WSCD1 WT1 XIRP2 XKR5 XKR8 XPO1 XPO6 XPR1 XRCC2 XRCC3 XRN1 YWHAH ZBTB22 ZBTB32 ZBTB8B ZCCHC14 ZDHHC15 ZFHX4 ZFPM1 ZFYVE21 ZNF180 ZNF217 ZNF219 ZNF276 ZNF280D ZNF37A ZNF41 ZNF454 ZNF496 ZNF503 ZNF556 ZNF598 ZNF600 ZNF682 ZNF70 ZNF710 ZNF721 ZNF821 ZNF831 ZNF875 ZNF91 ZNHIT6 ZNRF1 ZP1 ZPBP2 ZRSR2 ZSCAN22 ZSWIM8
Column: 41598_2025_96204_MOESM1_ESM.xlsx-LC1_T2_Tissue-ANN_GENE

Genes (358): ABCC5 ABL1 ABRAXAS1 ACTA2 ACVR1B ADA2 AIMP2 AKT1 AKT2 AKT3 ALK APC AR ARAF ARID1A ARID1B ARID2 ASAH1 ASXL1 ATG4B ATM ATR ATRX AURKA AURKB AURKC AXIN2 BAP1 BCL2 BCL6 BCOR BCORL1 BCR BIRC3 BLM BNIPL BORCS8-MEF2B BRAF BRCA1 BRCA2 BRIP1 BRSK2 BTK BYSL C11orf65 C12orf43 C16orf86 CA5B CALR CARD11 CBARP CBL CBLB CCND1 CCND3 CCNE1 CCNL1 CD274 CD79B CDC73 CDH1 CDK4 CDK6 CDKN2A CEBPA CHEK1 CHEK2 CIC CREBBP CRLF2 CSF1R CSF3R CTCF CTNNB1 CUX1 CYLD DAXX DDR2 DICER1 DNAH1 DNAH6 DNAJB2 DNAJC6 DNM2 DNMT3A DOT1L DRC12 DTYMK EED EGFR EGLN1 EMC3 ENKD1 EP300 EPAS1 EPHA5 EPM2AIP1 EPN1 ERBB2 ERBB3 ERBB4 ERG ESR1 ETFRF1 ETV6 EVI2A EXO1 EZH2 FAM20A FANCA FANCC FANCD2 FANCD2OS FANCE FANCF FAS FBXO11 FBXW7 FGF4 FGF6 FGFR1 FGFR2 FGFR3 FGFR4 FH FLCN FLT3 FLT4 FRS2 FUBP1 GALNT12 GATA2 GATA3 GEN1 GNA11 GNAQ GNAS GREM1 H1-5 H2AC4 H2AC7 H3-3A H3-4 H3C11 H3C2 H3C4 H4C13 H4C2 HGF HMGXB3 HNF1A HOXB13 HPDL HSP90AA1 HSPA4L ID3 IDH1 IDH2 IFI30 IGF1R IGFLR1 IGL IKZF3 IL5 IL7R INHBA IRF4 JAK1 JAK2 JAK3 KAT6A KDM5C KDM6A KDR KEAP1 KHDC4 KIT KLC1 KLLN KMT2A KMT2B KMT2C KMT2D KRAS LETM1 LGALS9 LGALS9C LIMD2 LRP1B LTBP4 MAP2K1 MAP2K2 MAP3K1 MAP3K14 MAP4K2 MCL1 MCRIP1 MDM2 MDM4 MED12 MEF2B MEN1 MET METTL23 MFSD11 MIEN1 MITF MLH1 MRE11 MRPS18C MSH2 MSH6 MTCL2 MTOR MUTYH MXRA7 MYCL NF1 NF2 NFKBIA NKX2-1 NKX2-2 NKX2-4 NOTCH1 NOTCH2 NOTCH3 NPM1 NSD1 NSD2 NTRK1 NTRK2 NTRK3 OSMR PA2G4 PALB2 PARD6A PAX5 PBRM1 PDE9A PDGFRA PDGFRB PHF7 PHKG2 PIK3CA PIK3R1 PIK3R2 PIM1 PKD1 PLCG1 PMS1 PMS2 POLD1 POLE PPP1R27 PRAC2 PRDM1 PRDM16 PRKAG1 PRKAR1A PRKDC PRSS1 PRSS21 PRUNE1 PTCH1 PTEN PTPN11 PTPN9 PTPRN2 PXMP2 RAC1 RAD21 RAD23A RAD50 RAD51 RAF1 RASGEF1A RB1 REEP5 REEP6 RET RHEB RHOA RIBC1 RIT1 RNF43 ROS1 RUNX1 SDHB SETBP1 SETD2 SF3B1 SH2B2 SH2D2A SLC13A2 SMAD4 SMARCA4 SMARCB1 SMC1A SMC3 SMO SOCS1 SOCS5 SOX2 SOX8 SPDYE5 SPOP SPRTN SRC SRP19 SRSF2 STAG2 STAT3 STK11 STRADA SUFU SUZ12 SYN1 TAL1 TAPBP TCF3 TENT5C TERT TET2 TGFBR2 TIMM8A TMED1 TMEM108 TNFAIP3 TNFRSF14 TP53 TRAF3 TRB TSC1 TSC2 TSGA10 TSHR TSNARE1 TSPAN31 TUBA4B U2AF1 U2AF1L4 U2AF2 UBXN2B VHL WT1 XPO1 XRCC2 XRCC3 XRN1 ZBTB22 ZBTB32 ZFYVE21 ZNF217 ZNF276 ZNF496 ZNF598 ZPBP2 ZRSR2
Column: 41598_2025_96204_MOESM1_ESM.xlsx-LC1_T2_Organoid-ANN_GENE

Genes (359): ABCC5 ABL1 ABRAXAS1 ACSF2 ACTA2 ACVR1B ADA2 AIMP2 AKT1 AKT2 AKT3 ALK APC AR ARAF ARID1A ARID1B ARID2 ASAH1 ASXL1 ATG4B ATM ATR ATRX AURKA AURKB AURKC AXIN2 BAP1 BCL2 BCL6 BCOR BCORL1 BCR BIRC3 BLM BNIPL BORCS8-MEF2B BRAF BRCA1 BRCA2 BRIP1 BRSK2 BTK BYSL C11orf65 C12orf43 C16orf86 CA5B CALR CARD11 CBARP CBL CBLB CCND1 CCND3 CCNE1 CCNL1 CD274 CD79B CDC73 CDH1 CDK4 CDK6 CDKN2A CEBPA CHAD CHEK1 CHEK2 CIC CREBBP CRLF2 CSF1R CSF3R CTCF CTNNA1 CTNNB1 CUX1 CYLD DAXX DDR2 DICER1 DNAH1 DNAH6 DNAJB2 DNAJC6 DNM2 DNMT3A DOT1L DRC12 DTYMK EED EGFR EGLN1 ENKD1 EP300 EPAS1 EPHA5 EPM2AIP1 EPN1 ERBB2 ERBB3 ERBB4 ERG ESR1 ETV6 EVI2A EXO1 EZH2 FAM20A FANCA FANCC FANCD2 FANCD2OS FANCE FANCF FAS FBXO11 FBXW7 FGF4 FGF6 FGFR1 FGFR2 FGFR3 FGFR4 FH FLCN FLT3 FLT4 FRS2 FUBP1 GALNT12 GATA2 GATA3 GEN1 GNA11 GNAQ GNAS GREM1 GRIN2A H1-5 H2AC4 H2AC7 H3-3A H3-4 H3C11 H3C2 H3C4 H4C13 H4C2 HGF HMGXB3 HNF1A HOXB13 HPDL HSP90AA1 HSPA4L ID3 IDH1 IDH2 IFI30 IGF1R IGFLR1 IGL IKZF3 IL5 IL7R INHBA IRF4 JAK1 JAK2 JAK3 KAT6A KDM5C KDM6A KDR KEAP1 KHDC4 KIT KLC1 KMT2A KMT2B KMT2C KMT2D KRAS LETM1 LGALS9 LGALS9B LGALS9C LIMD2 LRP1B LTBP4 MAP2K1 MAP2K2 MAP3K1 MAP3K14 MAP4K2 MCL1 MCM4 MCRIP1 MDM2 MDM4 MED12 MEF2B MEN1 MET METTL23 MFSD11 MIEN1 MITF MLH1 MRE11 MRPS18C MSH2 MSH6 MTCL2 MTOR MUTYH MXRA7 MYCL NEXN NF1 NF2 NFKBIA NKX2-1 NKX2-4 NOTCH1 NOTCH2 NOTCH3 NPM1 NSD1 NSD2 NTRK1 NTRK2 NTRK3 OSMR PA2G4 PAFAH1B3 PALB2 PARD6A PAX5 PBRM1 PDE9A PDGFRA PDGFRB PHF7 PHKG2 PIK3CA PIK3R1 PIK3R2 PIM1 PKD1 PLCG1 PMS1 PMS2 POLD1 POLE PPP1R27 PRAC2 PRDM1 PRDM16 PRKAG1 PRKAR1A PRKDC PRSS1 PRSS21 PRUNE1 PTCH1 PTEN PTPN11 PTPRN2 PXMP2 RAC1 RAD21 RAD23A RAD50 RAD51 RAF1 RASGEF1A RB1 REEP5 REEP6 RET RHEB RHOA RIBC1 RIT1 RNF43 ROS1 RUNX1 SDHB SETBP1 SETD2 SF3B1 SH2B2 SH2D2A SLC13A2 SMAD4 SMARCA4 SMARCB1 SMC1A SMC3 SMO SOCS1 SOCS5 SOX2 SOX8 SPOP SPRTN SRC SRP19 SRSF2 STAG2 STAT3 STK11 STRADA SUFU SUZ12 SYN1 TAL1 TAPBP TCF3 TENT5C TERT TET2 TGFBR2 TIMM8A TMED1 TMEM108 TNFAIP3 TNFRSF14 TP53 TRAF3 TRB TSC1 TSC2 TSGA10 TSHR TSNARE1 TSPAN31 TUBA4B U2AF1 U2AF1L4 U2AF2 UBXN2B VHL WT1 XPO1 XRCC3 XRN1 ZBTB22 ZBTB32 ZFYVE21 ZNF217 ZNF276 ZNF496 ZNF598 ZPBP2 ZRSR2
Column: 41598_2025_96204_MOESM1_ESM.xlsx-LC1_T2_S1-ANN_GENE

Genes (360): ABCC5 ABL1 ABRAXAS1 ACTA2 ACVR1B ADA2 AIMP2 AKT1 AKT2 AKT3 ALK APC AR ARAF ARID1A ARID1B ARID2 ASAH1 ASXL1 ATG4B ATM ATR ATRX AURKA AURKB AURKC AXIN2 BAP1 BCL2 BCL6 BCOR BCORL1 BCR BIRC3 BLM BNIPL BORCS8-MEF2B BRAF BRCA1 BRCA2 BRIP1 BRSK2 BTK BYSL C11orf65 C12orf43 C16orf86 CA5B CALR CARD11 CBARP CBL CBLB CCND1 CCND3 CCNE1 CCNL1 CD274 CD79B CDC73 CDH1 CDK12 CDK4 CDK6 CDKN2A CEBPA CHEK1 CHEK2 CIC CREBBP CRLF2 CSF1R CSF3R CTCF CTNNB1 CUX1 CYLD DAXX DDR2 DICER1 DNAH1 DNAH6 DNAJB2 DNAJC6 DNM2 DNMT3A DOT1L DRC12 DTYMK EED EGFR EGLN1 EMC3 ENKD1 EP300 EPAS1 EPHA5 EPM2AIP1 EPN1 ERBB2 ERBB3 ERBB4 ERG ESR1 ETFRF1 ETV6 EVI2A EXO1 EZH2 FAM20A FANCA FANCC FANCD2 FANCD2OS FANCE FANCF FAS FBXO11 FBXW7 FGF4 FGF6 FGFR1 FGFR2 FGFR3 FGFR4 FH FLCN FLT3 FLT4 FRS2 FUBP1 GALNT12 GATA2 GATA3 GEN1 GNA11 GNAQ GNAS GREM1 GRIN2A H1-5 H2AC4 H2AC7 H3-3A H3-4 H3C11 H3C2 H3C4 H4C13 H4C2 HGF HMGXB3 HNF1A HOXB13 HPDL HSP90AA1 HSPA4L ID3 IDH1 IDH2 IFI30 IGF1R IGFLR1 IGL IKZF3 IL5 IL7R INHBA IRF4 JAK1 JAK2 JAK3 KAT6A KDM5C KDM6A KDR KEAP1 KHDC4 KIT KLC1 KLLN KMT2A KMT2B KMT2C KMT2D KRAS LETM1 LGALS9 LGALS9B LGALS9C LIMD2 LRP1B LTBP4 MAP2K1 MAP2K2 MAP3K1 MAP3K14 MAP4K2 MCL1 MCRIP1 MDM2 MDM4 MED12 MEF2B MEN1 MET METTL23 MFSD11 MIEN1 MLH1 MRE11 MRPS18C MSH2 MSH6 MTCL2 MTOR MUTYH MXRA7 MYCL NEXN NF1 NF2 NFE2L2 NFKBIA NKX2-1 NKX2-2 NKX2-4 NOTCH1 NOTCH2 NOTCH3 NPM1 NSD1 NSD2 NTRK1 NTRK2 NTRK3 OSMR PA2G4 PALB2 PARD6A PAX5 PBRM1 PDE9A PDGFRA PDGFRB PHF7 PHKG2 PIK3CA PIK3R1 PIK3R2 PIM1 PKD1 PLCG1 PMS1 PMS2 POLD1 POLE PPP1R27 PRAC2 PRDM1 PRDM16 PRKAG1 PRKAR1A PRKDC PRSS1 PRSS21 PRUNE1 PTCH1 PTEN PTPN11 PTPN9 PTPRN2 PXMP2 RAC1 RAD21 RAD23A RAD50 RAD51 RAF1 RASGEF1A RB1 REEP5 REEP6 RET RHEB RHOA RIBC1 RIT1 RNF43 ROS1 RUNX1 SDHB SETBP1 SETD2 SF3B1 SH2B2 SH2D2A SLC13A2 SMAD4 SMARCA4 SMARCB1 SMC1A SMC3 SMO SOCS1 SOCS5 SOX2 SOX8 SPOP SPRTN SRC SRP19 SRSF2 STAG2 STAT3 STK11 STRADA SUFU SUZ12 SYN1 TAL1 TAPBP TCF3 TENT5C TERT TET2 TGFBR2 TIMM8A TMED1 TMEM108 TNFAIP3 TNFRSF14 TP53 TRAF3 TRB TSC1 TSC2 TSGA10 TSHR TSNARE1 TSPAN31 TUBA4B U2AF1 U2AF1L4 U2AF2 UBXN2B VHL WT1 XPO1 XRCC3 XRN1 ZBTB22 ZBTB32 ZFYVE21 ZNF217 ZNF276 ZNF496 ZNF598 ZPBP2 ZRSR2
Column: 41598_2025_96204_MOESM1_ESM.xlsx-LC1_T2_S2-ANN_GENE

Genes (357): ABCC5 ABL1 ABRAXAS1 ACTA2 ACVR1B ADA2 AIMP2 AKT1 AKT2 AKT3 ALK APC AR ARAF ARID1A ARID1B ARID2 ASAH1 ASXL1 ATG4B ATM ATR ATRX AURKA AURKB AURKC AXIN2 B2M BAP1 BCL2 BCL6 BCOR BCORL1 BCR BIRC3 BLM BNIPL BORCS8-MEF2B BRAF BRCA1 BRCA2 BRIP1 BRSK2 BTK BYSL C11orf65 C12orf43 C16orf86 CA5B CALR CARD11 CBARP CBL CBLB CCND1 CCND3 CCNE1 CD274 CD79B CDC73 CDH1 CDK4 CDK6 CDKN2A CEBPA CHEK1 CHEK2 CIC CREBBP CRLF2 CSF1R CSF3R CTCF CTNNB1 CUX1 CYLD DAXX DDR2 DICER1 DNAH1 DNAH6 DNAJB2 DNAJC6 DNM2 DNMT3A DOT1L DRC12 DTYMK EED EGFR EGLN1 EMC3 ENKD1 EP300 EPAS1 EPHA5 EPM2AIP1 EPN1 ERBB2 ERBB3 ERBB4 ERG ESR1 ETFRF1 ETV6 EVI2A EXO1 EZH2 FAM20A FANCA FANCC FANCD2 FANCD2OS FANCE FANCF FAS FBXO11 FBXW7 FGF4 FGF6 FGFR1 FGFR2 FGFR3 FGFR4 FH FLCN FLT3 FLT4 FRS2 FUBP1 GALNT12 GATA2 GATA3 GEN1 GNA11 GNAQ GNAS GREM1 GRIN2A H1-5 H2AC4 H2AC7 H3-3A H3-4 H3C11 H3C2 H3C4 H4C13 H4C2 HGF HMGXB3 HNF1A HOXB13 HPDL HSP90AA1 HSPA4L ID3 IDH1 IDH2 IFI30 IGF1R IGFLR1 IGL IKZF3 IL5 IL7R INHBA IRF4 JAK1 JAK2 JAK3 KAT6A KDM5C KDM6A KDR KEAP1 KHDC4 KIT KLC1 KLLN KMT2A KMT2B KMT2C KMT2D KRAS LETM1 LGALS9 LGALS9B LGALS9C LIMD2 LRP1B LTBP4 MAP2K1 MAP2K2 MAP3K1 MAP3K14 MAP4K2 MCL1 MCRIP1 MDM2 MDM4 MED12 MEF2B MEN1 MET METTL23 MFSD11 MIEN1 MITF MLH1 MRE11 MRPS18C MSH2 MSH6 MTCL2 MTOR MUTYH MXRA7 MYCL NF1 NF2 NFE2L2 NFKBIA NKX2-1 NKX2-2 NKX2-4 NOTCH1 NOTCH2 NOTCH3 NPM1 NSD1 NSD2 NTRK1 NTRK2 NTRK3 OSMR PA2G4 PALB2 PARD6A PAX5 PBRM1 PDE9A PDGFRA PDGFRB PHF7 PHKG2 PIK3CA PIK3R1 PIK3R2 PIM1 PKD1 PLCG1 PMS1 PMS2 POLD1 POLE PPP1R27 PRAC2 PRDM16 PRKAG1 PRKAR1A PRKDC PRSS1 PRSS21 PRUNE1 PTCH1 PTEN PTPN11 PTPN9 PTPRN2 PXMP2 RAC1 RAD21 RAD23A RAD50 RAD51 RAF1 RASGEF1A RB1 REEP5 REEP6 RET RHEB RHOA RIBC1 RIT1 RNF43 ROS1 RUNX1 SDHB SETBP1 SETD2 SF3B1 SH2B2 SH2D2A SLC13A2 SMAD4 SMARCA4 SMARCB1 SMC1A SMC3 SMO SOCS5 SOX2 SOX8 SPOP SPRTN SRC SRP19 SRSF2 STAG2 STAT3 STK11 STRADA SUFU SUZ12 SYN1 TAL1 TAPBP TCF3 TENT5C TERT TET2 TGFBR2 TIMM8A TMED1 TMEM108 TNFAIP3 TNFRSF14 TP53 TRAF3 TRB TSC1 TSC2 TSGA10 TSHR TSNARE1 TSPAN31 TUBA4B U2AF1 U2AF1L4 U2AF2 UBXN2B VHL WT1 XPO1 XRCC3 XRN1 ZBTB22 ZBTB32 ZFYVE21 ZNF217 ZNF276 ZNF496 ZNF598 ZPBP2 ZRSR2
Column: 41598_2025_96204_MOESM1_ESM.xlsx-LC1_T2_S3-ANN_GENE

Paper: PMC11978853 (part 3 of 10)
